Paper: PMC8202205 (part 6 of 10)
Gene lists read by software from the paper's tables and supplementary files (Rummagene). Names were converted to human gene symbols, whatever the organism studied; row order is not kept.

Column: NIHMS1706275-supplement-Table_S1.xlsx-Mesend_D2_GATA6-dependent-SYMBOL
Caption: the differentiation process by an assay for transposase accessible chromatin with high-throughput sequencing (ATAC-seq) (**Table S1**)
Genes (2009): AACS, AADAT, AAGAB, ABCB5, ABCC1, ABCG1, ABHD2, ABI3BP, ABLIM2, ABRA, ACACA, ACBD3, ACO1, ACSL6, ACSS1, ACTBL2, ACTL7B, ACTL8, ACTR3B, ACVR2A, ADAM15, ADAM18, ADAM23, ADAM29, ADAM33, ADAM9, ADAMTS17, ADAMTS5, ADAMTSL1, ADAMTSL2, ADARB2, ADCK1, ADCY1, ADCY2, ADCY8, ADCYAP1R1, ADD1, ADGRA2, ADGRA3, ADGRB3, ADGRD1, ADGRL2, ADGRL3, ADGRL4, ADH7, ADHFE1, ADRA1B, ADRA2A, AFAP1L2, AFF2, AGAP1, AGAP3, AGBL1, AGBL4, AGMO, AGO2, AGPAT3, AGTPBP1, AGTR1, AIG1, AIMP1, AIRIM, AJAP1, AKAIN1, AKAP12, AKAP19, AKIP1, ALDH8A1, ALG10B, ALG14, ALOX5AP, ALPI, ALPP, AMER1, AMOT, ANGPT2, ANK3, ANKMY2, ANKRD33B, ANKRD44, ANKRD50, ANKRD7, ANO1, ANO4, ANO5, AP1S2, AP3B1, APAF1, APC, APOB, APP, ARAP2, ARB2A, ARG1, ARHGAP10, ARHGAP15, ARHGAP18, ARHGAP22, ARHGAP23, ARHGAP26, ARHGAP35, ARHGAP42, ARHGAP6, ARHGEF10L, ARHGEF28, ARHGEF3, ARHGEF37, ARID1B, ARID3B, ARL5A, ARL5B, ARL6, ARL6IP6, ARMCX6, ARRDC3, ARTN, ASB16, ASB7, ASCL1, ASIC1, ASPRV1, ASXL3, ASZ1, ATF7IP, ATG7, ATIC, ATP10B, ATP23, ATP2B4, ATP5MC3, ATP5PD, ATP6V0A1, ATP6V1E2, ATP6V1G3, ATP9B, ATRNL1, ATXN1, AUTS2, AXIN2, AZIN1, B3GALT1, B3GALT2, BARHL1, BARHL2, BATF3, BBOX1, BBS9, BBX, BCAT1, BCHE, BCL11B, BCL2L11, BCOR, BDH1, BDNF, BEND3, BEND5, BET1, BFSP2, BHLHA9, BICD1, BICD2, BMP2, BMP2K, BMP3, BMPER, BNC2, BOD1, BPNT2, BRDT, BRINP1, BRINP2, BRINP3, BRIP1, BTBD16, BTBD3, BTBD9, BTG2, BTNL8, BUB3, BUD13, BZW2, C11orf42, C11orf87, C11orf91, C13orf42, C14orf180, C16orf86, C19orf44, C1D, C1QB, C1QTNF7, C1orf53, C4orf33, C7orf33, C8orf89, C9orf72, CA10, CABLES1, CABS1, CABYR, CACNA1A, CACNA1C, CACNA1D, CACNA2D3, CACNB4, CACNG5, CADM1, CADM2, CADPS2, CALD1, CALN1, CAMK2A, CAMK2D, CAMK4, CAMTA1, CAP2, CAPN13, CAPN6, CAPN8, CAPZA2, CARD11, CARD18, CAST, CASZ1, CBFA2T2, CBLB, CBLN2, CBLN4, CBR1, CBR4, CBX6, CBY2, CCDC102B, CCDC125, CCDC148, CCDC175, CCDC190, CCDC196, CCDC33, CCDC59, CCDC68, CCDC71L, CCDC80, CCDC85A, CCDC88B, CCDC88C, CCDC90B, CCNG1, CCNH, CCNJL, CCNY, CCR2, CCR4, CCSER1, CCSER2, CCT6B, CD101, CD180, CD200, CD200R1L, CD22, CD226, CD247, CD276, CD36, CD83, CD96, CDC14A, CDC16, CDC40, CDC7, CDCA2, CDCA7L, CDCP1, CDH10, CDH11, CDH13, CDH18, CDH2, CDH20, CDH23, CDH7, CDH8, CDIP1, CDK14, CDK15, CDK18, CDK6, CDKAL1, CDKN3, CDRT15L2, CEL, CEMIP2, CENPC, CENPW, CEP128, CEP135, CEP152, CEP164, CEP44, CERS6, CES1, CFAP144, CFAP20DC, CFAP221, CFAP46, CFAP61, CFAP69, CFAP95, CFHR2, CGGBP1, CH25H, CHD9, CHI3L2, CHIT1, CHL1, CHODL, CHRM3, CHRNA4, CHST14, CHSY3, CIBAR1, CIMAP3, CIT, CKM, CKS2, CLDN18, CLDN19, CLDN2, CLDN23, CLEC16A, CLEC19A, CLEC3A, CLEC4D, CLINT1, CLMN, CLNK, CLSTN2, CLVS1, CLVS2, CLXN, CMKLR1, CNBD1, CNGA4, CNKSR2, CNNM1, CNOT6L, CNTN4, CNTN5, CNTNAP2, CNTNAP4, CNTNAP5, COBLL1, COL11A1, COL13A1, COL22A1, COL23A1, COL24A1, COL6A5, CORIN, COX7A1, COXFA4, CPA5, CPED1, CPLANE1, CPN1, CPN2, CPNE4, CPNE5, CPO, CPT1A, CRABP1, CRB1, CRB2, CRBN, CRCT1, CREB5, CRISP3, CRNN, CRTAC1, CRYAA, CSF3R, CSMD1, CSMD2, CSMD3, CSNK1G3, CST2, CST8, CT47B1, CTAG1B, CTDSPL, CTH, CTIF, CTLA4, CTNNA2, CTSC, CTSH, CTSO, CTTN, CTTNBP2, CUBN, CUL3, CUL9, CUX1, CWC22, CWC27, CXCL12, CXCR4, CXCR5, CXXC4, CXorf51A, CYCS, CYGB, CYLC2, CYP26A1, CYP26B1, CYP2C18, CYP2E1, CYP4V2, CYRIA, CYTH1, DAAM1, DACH1, DACH2, DACT2, DAGLA, DAOA, DAP, DAZL, DCC, DCHS2, DCLK3, DCN, DCTD, DCX, DDHD1, DDX10, DDX47, DDX53, DDX60L, DEK, DENND1A, DENND1B, DENND4C, DEPTOR, DET1, DGKB, DHFR2, DHODH, DIAPH3, DIDO1, DIS3L, DISP3, DKK2, DLG1, DLG2, DLG3, DLGAP1, DLGAP2, DMAC1, DMBT1, DMD, DMRTB1, DNAH1, DNAH11, DNAH14, DNAH5, DNAH9, DNAJB6, DNAJC1, DNAJC10, DNAJC15, DNAJC5B, DNER, DNM3, DNMT3L, DOCK2, DOCK8, DOK5, DPP10, DPP4, DPP6, DPY19L1, DPY19L2, DPYD, DPYSL3, DRD3, DSCAM, DTHD1, DTNBP1, DUSP1, DUSP10, DUSP29, DYNC1I1, DYNC2H1, DYNLRB2, DYNLT2B, DYNLT5, DYRK1A, DYSF, EBF1, EBF2, ECE1, ECI2, EDEM3, EDIL3, EDN2, EDNRA, EEF1E1, EEF2KMT, EEPD1, EFCAB11, EFNA5, EFNB1, EGLN3, EIF3E, EIF3H, EIF3M, EIF4A2, EIF4G3, ELAC2, ELAPOR2, ELAVL4, ELOVL5, ELOVL6, EMC2, EMID1, EML1, EML4, EML6, EMP2, EMSY, ENOX1, ENPP1, ENTPD4, EOMES, EP400, EPB41L1, EPB41L3, EPHA4, EPHA6, EPHA7, EPHB1, EPN2, EPOP, EPS15L1, EPS8, ERBB4, ERCC6, ERCC6L2, ESR1, ESRRG, ETAA1, ETS1, ETV1, ETV3, EVC, EVC2, EVI5, EVL, EVX1, EXO1, EXOC1, EXT1, EXT2, EYA4, EYS, F3, FAAH2, FABP6, FAF1, FAM110B, FAM131C, FAM133A, FAM135B, FAM13C, FAM170A, FAM174B, FAM180A, FAM181B, FAM20A, FAM20B, FAM20C, FAM241A, FAM3D, FAM47A, FAM76B, FAM78B, FAM81A, FANCC, FANK1, FAT3, FBLN5, FBN1, FBN2, FBXO15, FBXO2, FBXO33, FBXO4, FBXO40, FCRL6, FEZ1, FGD2, FGD4, FGD6, FGF12, FGF14, FGF20, FGFR2, FGGY, FIBCD1, FIGN, FLRT3, FLT1, FMN2, FMNL2, FMOD, FNDC3A, FNDC3B, FOXA1, FOXC1, FOXD2, FOXL1, FOXO1, FOXP1, FRAS1, FSCB, FSHR, FSIP2, FSTL5, FTMT, FTO, FUT8, FUT9, FZD1, FZD8, GAB2, GABRG1, GABRG2, GABRG3, GABRP, GADL1, GAK, GALC, GALNT10, GALNT12, GALNT13, GALNT14, GALNT17, GALNTL6, GAP43, GARIN2, GARNL3, GASK1B, GATA3, GATA4, GATA5, GATAD2A, GATB, GBA3, GBE1, GBP3, GBP4, GBX2, GC, GCG, GCK, GCM1, GCNT1, GCNT2, GDF10, GDNF, GFRA1, GFRA2, GGPS1, GHITM, GHR, GIMD1, GINS3, GJA10, GJC3, GJD4, GLI2, GLI3, GLIS3, GLP2R, GLRB, GLT1D1, GLUD2, GLUL, GMNC, GNB4, GNG2, GOPC, GORAB, GP2, GPAT3, GPC5, GPER1, GPHN, GPR12, GPR137B, GPR139, GPR149, GPR158, GPR22, GPR37, GPR39, GPR45, GPRC6A, GPSM2, GRB10, GRB14, GRIA1, GRIA3, GRIK2, GRIK3, GRIK4, GRIN3A, GRM3, GRM4, GRM5, GRM7, GRP, GRXCR1, GSC, GSDMC, GSE1, GSG1L, GUCY1A1, GYG1, GYG2, GYPA, GYPC, H4C6, HAAO, HABP2, HACE1, HAO1, HAS2, HAVCR1, HDAC2, HDAC9, HDC, HDGFL1, HECTD2, HECW2, HELZ, HEMK2, HEPH, HES1, HHAT, HHIPL1, HHLA2, HINT1, HINT3, HIVEP2, HIVEP3, HMCN1, HMGA2, HNF1B, HNF4G, HOMEZ, HOPX, HPN, HPS3, HRH2, HS3ST1, HS3ST2, HS3ST3A1, HS3ST5, HS6ST3, HSBP1, HSD17B4, HTATIP2, HTR1A, HTR1B, HTR2A, HTRA1, HUNK, IAPP, IBSP, ID4, IDH2, IDNK, IER5, IFFO2, IGFBP3, IGFBP7, IGSF10, IGSF21, IHO1, IKBKB, IKZF3, IL12A, IL12RB2, IL17D, IL18R1, IL1RAP, IL1RAPL1, IL26, IL34, IL5RA, IL7, IL7R, IMMP2L, IMPG1, IMPG2, INPP4B, INSC, INSIG2, INSL6, INTU, IPMK, IQCJ-SCHIP1, IQSEC1, IRAK1BP1, IREB2, IRF2BPL, IRS4, IRX2, ISCA2, ISL1, ITGA1, ITGA5, ITGA9, ITGB8, ITGBL1, ITM2A, IZUMO1, JADE2, JAG1, JAKMIP1, JARID2, JCAD, JPH4, JRK, KATNAL1, KAZALD1, KAZN, KCNA1, KCNA4, KCNAB1, KCNB2, KCND2, KCNG1, KCNH1, KCNH5, KCNH7, KCNH8, KCNIP4, KCNJ15, KCNJ2, KCNJ3, KCNK5, KCNK9, KCNMA1, KCNMB3, KCNN2, KCNN3, KCNQ3, KCNS3, KCNT2, KCNV1, KCNV2, KCTD15, KCTD16, KCTD21, KCTD6, KDELR3, KDM4B, KDM4C, KDM5D, KDR, KHDRBS2, KHDRBS3, KIAA1217, KIAA1671, KIF13A, KIF13B, KIF14, KIF18B, KIF1B, KIF21A, KIF26A, KIF26B, KIF2B, KIF3C, KIF4B, KIRREL1, KL, KLF12, KLF4, KLF5, KLF6, KLHDC7A, KLHL14, KLHL29, KLHL32, KLHL36, KLHL6, KNDC1, KPLCE, KRTAP19-8, KY, LAMA2, LAMC2, LAMC3, LAMP5, LANCL2, LANCL3, LAPTM4B, LARGE1, LARS2, LBH, LCE2D, LCE3A, LCE5A, LCLAT1, LCORL, LDAH, LDLR, LDLRAD4, LEF1, LEMD2, LGI2, LGSN, LHCGR, LHFPL3, LHFPL7, LHX8, LIMCH1, LINGO1, LINGO2, LIPC, LMNB1, LMNTD1, LMO2, LMO3, LMO7, LNPK, LPP, LRATD1, LRATD2, LRFN5, LRIG3, LRP12, LRP8, LRPAP1, LRRC30, LRRC43, LRRC47, LRRC4C, LRRC55, LRRC56, LRRC7, LRRC74A, LRRFIP1, LRRN1, LRRN2, LRRN3, LRRN4, LRRTM3, LRRTM4, LRTM1, LSAMP, LSM14A, LSM6, LTB4R, LTBP1, LUZP2, LY9, LY96, LYPD1, LYRM4, LYZL4, MAB21L4, MACF1, MACROD2, MAD2L1, MAF, MAGEA10, MAGEA11, MAGEA4, MAGEB10, MAGEB16, MAGEB18, MAGI1, MAGI2, MAL2, MAN1C1, MANEA, MAP2, MAP2K6, MAP3K1, MAP3K4, MAP3K5, MAP4K4, MAP9, MAPK10, MAPK4, MAPKAP1, MARCKS, MARK1, MAST4, MAT2B, MB21D2, MBD3, MBL2, MBNL1, MBNL2, MCTP1, MCTP2, MDFIC, MDGA1, MDH1, MED30, MEF2C, MEGF11, MEIOC, MEIS1, MEIS2, MELTF, MEMO1, MESP1, MESP2, METTL15, METTL4, MEX3D, MGAM, MGARP, MGAT4C, MGAT5, MGST1, MGST2, MIB2, MICAL2, MICALL1, MICALL2, MIIP, MIS18BP1, MITF, MKI67, MKKS, MKNK2, MKRN1, MLF1, MLLT10, MLNR, MMADHC, MME, MMP16, MMRN1, MMUT, MN1, MOG, MPHOSPH6, MRAP2, MRGPRX1, MRO, MRPL15, MRPL44, MRPS18A, MRPS9, MSR1, MSX1, MTAP, MTBP, MTHFD2L, MTHFR, MTMR11, MTNR1B, MTUS1, MTX2, MX2, MXI1, MYCN, MYLK3, MYMK, MYO15B, MYO1H, MYO3B, MYOM2, MYT1L, MZT1, N4BP2, NAALADL2, NAB1, NAF1, NALCN, NALF1, NAP1L3, NARS2, NBAS, NCAM1, NCKAP5, NCOA4, NCOR2, NDFIP2, NDN, NDST3, NDST4, NDUFB5, NEDD1, NEDD4, NEDD9, NEFH, NEFL, NEGR1, NELFCD, NELL1, NELL2, NEO1, NEURL1B, NEUROD4, NEUROD6, NFAM1, NFIA, NFIB, NFIX, NFKB1, NHLRC3, NHS, NHSL1, NHSL3, NINJ2, NIPA1, NIPSNAP2, NKAIN2, NKAIN3, NKD1, NKX2-5, NLGN1, NLGN4X, NLRC3, NMBR, NMNAT2, NMUR2, NOCT, NOD1, NOG, NOL4, NOVA1, NPEPL1, NPSR1, NPTN, NPVF, NPY4R, NR1D2, NR1H4, NR2E3, NR2F1, NR3C1, NR4A2, NR5A2, NRCAM, NRG1, NRG3, NRG4, NRN1, NRP1, NRP2, NRSN1, NRXN1, NRXN3, NSMAF, NT5E, NTAN1, NTF3, NTM, NUBP1, NUDT7, NUMB, NUP133, NUP35, NUPR2, NXF1, NXPE2, NXPH1, NXPH2, NYAP2, NYX, OAF, OCSTAMP, ODAM, OLFM3, OLFM4, OLFML1, OPCML, OPRD1, OPRM1, OPTC, OR10AG1, OR10J5, OR14I1, OR1C1, OR2T11, OR4C13, OR4D9, OR52A5, OR5AS1, OR5K4, OR6B1, OR6S1, OR6Y1, OSBPL3, OSBPL8, OSR1, OTOGL, OTOL1, OTX2, OVOL2, OXCT1, OXNAD1, OXR1, P2RY1, P3H2, P3H3, PABPC4L, PABPN1, PACS1, PACSIN2, PADI4, PAK5, PALLD, PALMD, PAPPA2, PAPSS2, PAQR9, PARD3, PARD3B, PARL, PARN, PARP10, PARP15, PARPBP, PARVA, PAWR, PAX2, PAXIP1, PBOV1, PBX1, PCBD1, PCDH10, PCDH15, PCDH18, PCDH19, PCDH20, PCDH7, PCDH9, PCDHGB5, PCID2, PCLO, PCMTD1, PCNX2, PCSK2, PCSK5, PDE10A, PDE1A, PDE3B, PDE4B, PDE4D, PDE5A, PDE8A, PDE9A, PDGFRA, PDGFRL, PDHA1, PDHA2, PDHB, PDZD2, PDZRN4, PEBP4, PEX5L, PFKP, PGAP1, PGAP4, PGBD5, PGD, PGRMC2, PHAF1, PHF14, PHF2, PHF21B, PHF3, PHKB, PHLDA1, PHLDB2, PHYKPL, PICALM, PID1, PIGT, PIK3C2G, PIK3C3, PIK3CD, PIK3IP1, PIK3R1, PIK3R4, PJA1, PKDCC, PKHD1, PKN2, PLA1A, PLA2G4A, PLA2G4E, PLAG1, PLCB1, PLCB4, PLCE1, PLCL1, PLCXD3, PLD1, PLD5, PLEK2, PLEKHA5, PLEKHA6, PLEKHH2, PLET1, PLIN5, PLK4, PLN, PLOD2, PLP1, PLSCR1, PLSCR4, PLXNA1, PLXNA2, PLXNA4, PLXNC1, PML, PNMT, PNOC, PNPLA1, POC1A, PODXL, POFUT3, POM121L12, POT1, POTED, POU2AF2, POU2F1, POU3F2, POU5F1B, PPA2, PPARGC1A, PPFIA2, PPP1R12B, PPP1R14C, PPP1R1C, PPP1R7, PPP2R5C, PPP3CA, PPP3R2, PPP4R3C, PPP6R2, PRAG1, PRCD, PRDM1, PRDM12, PRDM5, PRDM9, PRELID2, PREX1, PRICKLE1, PRIM2, PRKACG, PRKAR1B, PRKCA, PRKCE, PRKCZ, PRKD1, PRMT2IP, PRMT6, PROK2, PROZ, PRPF18, PRPS2, PRR16, PRR20D, PRR32, PRRC2B, PRRC2C, PRTFDC1, PSD2, PSD3, PSIP1, PSMB1, PSMB5, PSMD7, PSTPIP1, PTAFR, PTBP2, PTCHD4, PTDSS1, PTGER4, PTGES, PTGR3, PTH2R, PTK2, PTP4A3, PTPA, PTPN1, PTPN14, PTPN9, PTPRD, PTPRE, PTPRG, PTPRK, PTPRM, PTPRO, PTPRS, PTPRU, PTPRZ1, PTX3, PUM3, PXDNL, PYROXD1, QKI, QRFPR, RAB11FIP4, RAB12, RAB28, RAB38, RAB3B, RAB3C, RAB3IP, RAB44, RAB4A, RAB7A, RAC2, RAD51AP2, RAG2, RALYL, RAMP1, RAP1GDS1, RAP2B, RAPGEF1, RAPGEF2, RAPGEF4, RAPGEF6, RAPSN, RARB, RASA3, RASAL1, RASGEF1B, RBBP8, RBFOX1, RBM19, RBM20, RBM22, RBM33, RBM38, RBM43, RBM44, RBMS1, RBPJ, RCAN2, REDIC1, REEP3, REG3G, RELN, REPIN1, REPS2, RERE, RERG, RFC3, RFLNA, RFPL4B, RFX6, RGS13, RGS17, RGS18, RGS2, RGS3, RGS5, RGS7, RHBDD1, RHCG, RHOBTB3, RHOD, RHOH, RIMBP2, RIMS1, RIMS2, RIOK2, RIOK3, RIPK2, RIPK4, RIPOR2, RND3, RNF123, RNF148, RNF150, RNF186, RNF217, ROBO1, ROBO2, ROPN1L, ROR1, RORB, RPA4, RPE, RPH3A, RPL39L, RPP25, RPRM, RPS3, RPS6KA2, RPS6KA3, RPS6KC1, RREB1, RSPH14, RSPO2, RSRC1, RSU1, RTN1, RTP4, RTP5, RUFY4, RUNX1, RUNX1T1, RWDD3, RXRA, RXRG, SALL3, SASH1, SATB2, SAXO6, SBK2, SCARA5, SCARB1, SCCPDH, SCEL, SCMH1, SCML4, SCN3A, SDC1, SDHAF1, SDHAF3, SDK1, SDK2, SEC14L1, SEC16B, SEL1L, SELL, SEMA3D, SEMA3E, SEMA5B, SEMA6A, SEMA6D, SENP7, SERINC5, SERP2, SERPINB7, SERPINE2, SESTD1, SETBP1, SETMAR, SEZ6L, SGCZ, SGO1, SGSM1, SH2B2, SH2B3, SH2D4A, SH2D4B, SH3BGRL, SH3BGRL2, SH3BP5, SH3BP5L, SH3GL2, SH3PXD2A, SH3RF1, SH3RF2, SH3TC2, SHB, SHBG, SHISA4, SHISA6, SHOX2, SHQ1, SHROOM4, SIK3, SIPA1L2, SIX5, SKI, SKOR1, SKOR2, SLC14A2, SLC15A2, SLC15A4, SLC16A5, SLC16A7, SLC17A6, SLC19A1, SLC19A2, SLC1A5, SLC20A1, SLC25A36, SLC25A46, SLC28A1, SLC30A8, SLC35B3, SLC35D3, SLC35D4, SLC35F2, SLC35F3, SLC35F5, SLC35G2, SLC36A4, SLC39A10, SLC39A8, SLC44A1, SLC44A3, SLC4A5, SLC51A, SLC5A8, SLC6A1, SLC6A15, SLC6A6, SLC7A1, SLC7A8, SLC8A1, SLC8A3, SLC9A8, SLC9C2, SLC9D1, SLCO1A2, SLCO3A1, SLIT3, SLITRK1, SLITRK6, SMAD1, SMAD3, SMAD6, SMARCA2, SMARCA4, SMARCAD1, SMARCB1, SMARCE1, SMC2, SMCO4, SMIM21, SMIM31, SMYD2, SMYD3, SNAI2, SNAPC3, SNN, SNX16, SNX18, SNX7, SORCS1, SORCS3, SOWAHB, SOWAHC, SOX1, SOX11, SOX14, SOX17, SOX2, SOX3, SOX4, SOX9, SP3, SPACA9, SPAG16, SPANXN1, SPANXN3, SPART, SPATA16, SPATA18, SPATA19, SPATA31C2, SPATA31D1, SPATA6, SPATA9, SPATS1, SPDEF, SPDL1, SPHKAP, SPINK4, SPNS2, SPOCK1, SPOCK3, SPOPL, SPRY1, SPRY2, SPRY4, SPTLC3, SRD5A2, SRFBP1, SRGAP1, SRI, SRPX, SRRM4, SSBP3, SSTR1, SSTR4, SSU72, ST3GAL1, ST3GAL4, ST6GAL1, ST6GAL2, ST6GALNAC3, ST6GALNAC5, ST8SIA1, ST8SIA4, STAB2, STAC, STARD3, STARD8, STC1, STC2, STEAP1B, STEAP3, STIM2, STK10, STK17A, STK26, STK32B, STK39, STMN4, STN1, STPG3, STRAP, STX6, STXBP5L, SUCLG1, SUCLG2, SUCO, SULF1, SULF2, SUN1, SYBU, SYNE3, SYNGAP1, SYNPO, SYT10, SYT4, SYT6, SYTL1, SYTL5, TACR3, TAF1L, TAF9B, TAFA2, TAFA3, TAFA4, TAS2R42, TBC1D10C, TBC1D16, TBC1D2, TBC1D32, TBC1D4, TBC1D5, TBCD, TBCEL, TBL1XR1, TBX18, TBX2, TBX3, TBX4, TCERG1L, TCF4, TCF7, TCF7L2, TCN2, TDRD3, TDRD7, TEAD3, TENM2, TENM3, TENM4, TENT5A, TENT5D, TESC, TET3, TEX10, TEX29, TEX47, TFAP2B, TFAP2C, TFEC, TFG, TFR2, TGFA, TGFBR2, TGOLN2, THBS2, THSD7A, THSD7B, THY1, TIAL1, TIAM2, TIGD2, TIGIT, TIMD4, TIMP3, TINAG, TIPARP, TLE3, TLE4, TLR4, TMC1, TMED3, TMEFF2, TMEM100, TMEM117, TMEM131L, TMEM132B, TMEM132D, TMEM14A, TMEM14C, TMEM154, TMEM158, TMEM17, TMEM170B, TMEM174, TMEM182, TMEM190, TMEM222, TMEM232, TMEM260, TMEM44, TMEM72, TMIE, TMPRSS11B, TMPRSS11F, TMPRSS6, TMPRSS7, TMTC2, TMTC3, TMX3, TMX4, TNFAIP3, TNFRSF11B, TNFSF13B, TNFSF9, TNIP3, TNP1, TNR, TNRC18, TNS1, TNS2, TNS3, TNS4, TOGARAM1, TOGARAM2, TOM1L1, TOP1, TOP2B, TOR1AIP2, TOX, TP53AIP1, TPD52L1, TPH2, TPK1, TPM2, TPO, TPST2, TRABD2B, TRAM2, TRAPPC10, TRAPPC12, TRAPPC3L, TRAPPC9, TRAT1, TRDN, TREM2, TRIB1, TRIB2, TRIM15, TRIM29, TRIM32, TRIM42, TRIM43, TRPA1, TRPC7, TRPM3, TRPS1, TSEN15, TSHZ2, TSLIG3A, TSPAN5, TSPAN8, TSPOAP1, TSPYL6, TSSK4, TTC14, TTC29, TTF2, TTN, TUSC1, TWIST1, TXLNB, TXN2, TXNDC2, TXNL1, TXNRD1, TYR, TYRP1, UACA, UBA1, UBE2E2, UBE2H, UBE2V2, UBIAD1, UBR4, UBXN2B, UGT1A9, UGT2A3, UGT8, UIMC1, UNC5B, UNC5D, UNC79, UPP2, UQCC2, UQCRFS1, USP12, USP13, USP15, UST, UTP18, VANGL2, VAV3, VCAN, VCL, VEGFA, VEGFC, VGLL2, VIM, VIPR2, VRK1, VRK2, VWA3A, VWC2, WASL, WDR11, WDR4, WDR72, WDR75, WFIKKN1, WSB1, WWP1, XDH, XIAP, XIRP2, XPNPEP1, XRCC4, XXYLT1, XYLT1, YAE1, YPEL2, YTHDC2, YTHDF3, YWHAB, YWHAQ, ZAN, ZBBX, ZBTB34, ZBTB38, ZBTB7C, ZCWPW2, ZDHHC11, ZDHHC6, ZEB2, ZFAND3, ZFAT, ZFC3H1, ZFP1, ZFP36L1, ZFP42, ZFPM2, ZHX2, ZIC2, ZIC3, ZMAT3, ZMAT4, ZNF174, ZNF267, ZNF277, ZNF280D, ZNF281, ZNF362, ZNF385B, ZNF385C, ZNF385D, ZNF407, ZNF462, ZNF502, ZNF516, ZNF560, ZNF573, ZNF587, ZNF608, ZNF621, ZNF649, ZNF691, ZNF703, ZNF765, ZNF804A, ZNF91, ZNHIT6, ZSCAN18, ZSCAN20, ZSWIM2
